Paper: PMC13685956
Gene lists read by software from the paper's tables and supplementary files (Rummagene). Names were converted to human gene symbols, whatever the organism studied; row order is not kept.

Column: mmc1.xlsx-Table_S3-Unnamed_1
Genes (320): LYG2, PEX5L, BCL11A, HIVEP3, UQCRQ, APOA4, RFESD, RIMS2, NFKBIE, RNF213, AJAP1, SLC25A47, ZNFX1, DEFB4A, KIF4B, BEST1, PLAC8, NCAPG, CPQ, CYGB, WDPCP, GPX4, CETP, IGFBP2, H4C15, APOC3, HK1, COX7C, DUSP14, GPD1, MAPK4, CARNS1, ARHGEF38, CAPG, GPR162, TOP2A, UGP2, NPS, DYNC1I1, C1QTNF2, PPARGC1A, SLC19A1, FN1, NFASC, MKX, PDGFRA, ACTA1, KIF21B, NXPH2, WNT11, GPM6B, CSMD2, ISLR, MRC2, HPSE, PTGFR, A4GALT, DDX60, PDHA2, ALDH1A3, GDAP1, ANKRD9, SLC47A2, CHST2, CDK14, GCNT2, USH1C, DIAPH3, FBP2, NDUFB7, KIF11, PLXNA2, TNNC1, ELOVL6, COX7A2, SLC25A48, BHLHE41, KPNA2, USP2, MX1, SCG3, REEP6, G0S2, CA9, OASL, NUSAP1, GGACT, METTL27, HOOK1, NPFFR2, ULK1, LTBP2, RSU1, KIFC1, CYP27C1, SEPTIN12, PLIN2, HSPB9, PPAT, NPAS2, KIF14, KCNJ15, MLPH, LMBR1L, SLC19A2, SHCBP1, RNF208, ACOT13, INHBA, HOGA1, CYBRD1, NDUFS4, GADD45G, NDUFB1, UBE2QL1, P2RY8, KLF9, COL6A3, NHSL2, VAT1L, LECT2, RNASE6, DCTD, NPR3, CENPF, UQCRHL, OVCH2, TEN1, C1QTNF12, CENPI, HJURP, PER3, HMMR, PRR11, KIT, TNFRSF13B, RSAD2, FGF1, CYCS, PRELID3A, DIPK1C, TPX2, SEMA3A, NGFR, ACOD1, RGS2, MFN1, MDH1, SLC8A1, CD8B2, THSD7B, IQUB, SRD5A2, IFIT5, CSF3R, C10orf71, FOS, P2RX5, LAG3, PTGER3, CAPN13, GTSE1, SEMA6D, CLYBL, ME1, USP18, BRSK1, RGS6, NR1D1, SMC2, CILP, DHX58, ALPK1, ADA, PKD2L1, LARP6, MELK, PGR, CCN1, CPT1A, BHLHE40, IL33R, PDGFD, LIPC, IL4I1, FASN, ZC2HC1A, NEGR1, TBX6, GAB2, P2RX2, CXCR5, CENPE, SPNS3, ANKEF1, TPH1, ATP6V0D2, P2RX1, DUS1L, SLC6A12, COX7B, NDUFC2, PCK1, PRELP, CHAC1, PPP1R3B, LEAP2, BUB1B, FGF13, TOX2, PISD, MST1R, ABHD4, KIF18A, HES4, IGF2BP3, RNF19B, AFMID, PAX5, ABHD3, HMGCR, JCHAIN, FUT7, CDH4, BHLHA15, FBXL22, TMEM86A, ESPL1, PAICS, SLCO4C1, FAM110B, CENPP, IFI6, MAP2, PLD5, DIXDC1, SPINK7, LRRK1, ATP2A3, PRSS35, GRIN2B, E2F7, CFAP90, TENT5C, ATP5MC1, KIF23, TNFRSF18, HHLA2, NR0B1, MYO1H, GAS1, PLXDC2, KCNJ4, SLC22A5, KBTBD13, ARMC3, PLIN1, FDFT1, CDCP1, C18orf63, BST1, UQCR11, SH3YL1, PITX1, ORC1, RBP7, KAT2B, IRF4, IQGAP3, PDGFRB, SERPINB1, UTS2, EAF2, ROBO1, CIT, SLC39A8, PLPP7, CRTAC1, TSKU, ATP11A, XYLT1, MYB, MFSD2A, CCDC125, ULK2, SKP2, CYFIP2, CLSTN2, ATP5MK, AACS, ACBD7, PLK1, VANGL2, CYP17A1, DLAT, NEURL1, SLC13A2, HPSE2, TOX3, KCNA3, BRINP1, NFE2, LAPTM4B, STARD4, ARHGAP19, CFAP99, THRSP, CENPL, LIMK1, CHRNA10, EGR1, MAP2K6, CFAP20DC, NDC80, KIF15, DLGAP5, TMEM132B, TMEM37, SMYD1, NPY4R
